Paper: PMC5427146
Gene lists read by software from the paper's tables and supplementary files (Rummagene). Names were converted to human gene symbols, whatever the organism studied; row order is not kept.

Column: 10549_2017_4202_MOESM1_ESM.xls-Sheet1-Unnamed_2
Caption: Supplementary material 1 (XLS 50 kb)
Genes (21): ACVR1 ACVRL1 ATF3 ATF4 CAMK2N1 CCND1 COL1A1 CXCL12 EP300 IGFBP4 JAG1 MMP9 MSX1 MSX2 PPARA PTK2B SMAD3 SMAD7 SNAI1 TGFB3 TMEFF1

Column: 10549_2017_4202_MOESM1_ESM.xls-Sheet2-Unnamed_2; 10549_2017_4202_MOESM1_ESM.xls-Sheet3-Unnamed_1
Caption: Supplementary material 1 (XLS 50 kb)
Genes (12): ABCG2 BCL2 BMP4 BMP7 CAPN9 CDH1 CEACAM5 EP300 RPLP0 RPS14 TGFB2 TNFRSF11B
